Paper: PMC7096439 (part 1 of 2)
Gene lists read by software from the paper's tables and supplementary files (Rummagene). Names were converted to human gene symbols, whatever the organism studied; row order is not kept.

Column: 41598_2020_62320_MOESM8_ESM.xlsx-Hoja1-LogFC_0_58_FC_1_5_FDR_0_05
Caption: Supplementary information8
Genes (22): CD200R1 ME1 UGDH SAT2 MYO6 ATF5 RIMS1 FGF21 EPHX1 ITIH4 PGC ABCC3 ASNS MT1A NQO1 DMBT1 SLC51B SGMS2 ENTPD5 CHAC1 PIR STRIP2

Column: 41598_2020_62320_MOESM2_ESM.xlsx-Hoja1-LogFC_0_58_FC_1_5_FDR_0_05
Caption: Supplementary information2
Genes (11): HRH1 HMGCS2 POLQ ABCC3 NPC1L1 CDO1 GCK CYP2B6 SEC14L4 PPP1R3C DIO2

Column: 41598_2020_62320_MOESM13_ESM.xlsx-Hoja1-LogFC_0_58_FC_1_5_FDR_0_05
Caption: Supplementary information13
Genes (1135): GRIK5 ELN ASPN SGMS2 CDH18 THY1 DLGAP1 TOX RAB27B MMP16 MTMR11 SMG1 MSX2 RASSF8 THBS1 NAAA PTAFR FRMPD3 TMEM176A SLC26A2 STK26 CCR1 MYLK ZNF710 FRMPD1 CA3 MAP2K6 FGF9 IRX2 PCSK9 MCUB NGFR STK17B CDK14 SUSD4 CLDN11 DNAAF11 FCRL3 ITGA11 TTC7A PRRX2 RNF112 STK4 GALNT10 APLP1 ZFC3H1 PRRG4 TMEM98 COL5A1 SNCAIP GRIA4 ACAT2 RXFP2 LGALS3BP CCRL2 HES6 HSD17B8 THBS2 IKZF4 MDM4 GREM1 SLC25A34 ADAM33 RCN3 CCN3 TTBK2 PKP2 CCR5 FBRSL1 PRELP GPSM1 MTHFD1L TSPYL2 VAV2 COLGALT2 FAM53A PERP FBXL14 SLIT3 LSP1 MPC2 NCKAP1L ETV5 EMP3 MASP1 PTN GRIK3 ITGB8 HSPB1 SLC25A1 RIF1 GRB14 SERPINE2 ITGA2 SLC7A5 DOK1 FBLN7 PFKFB1 CRISPLD2 SULF2 CSF1R SDC1 ADAMTS18 TPST1 PLEKHG5 CD209 ADCY2 SLC4A3 STC2 MYO1D ROR1 FBLN1 SOBP CRABP1 OLFM2 CDC42BPG FAM227B NCF1 EVI2B ADAMTS20 RND3 NHLRC2 PRPS2 OTOR ARRB2 NCAM1 CHAD NIM1K PIK3AP1 PTPN3 DCXR SHISA2 MCU MAP1B CTF1 GLIS3 THPO ETV7 FAM110C MAPK13 C6orf132 ZNF185 PRKCB SPNS3 PDE4B TBC1D32 COL6A2 RNF144B QPCT UQCRQ FCER1G ZBTB37 MAN1C1 SASH1 CAP2 MEIS1 AKNA LSAMP FUS SLC8A1 IGF2BP3 SNX7 WFDC1 ADAMTS19 TNFAIP6 SFRP2 PROSER2 RGS7 COL6A3 MT-ND6 SLIT2 PSTPIP1 NTN3 DENND11 PRRX1 ECRG4 GRHL3 GAL3ST4 FHL3 RAB23 CEP126 MRGPRF CTTNBP2 NR1D1 SYNJ2 THBS3 GRAMD2B PAK3 PALLD CHODL CILP2 ROGDI ABHD2 USHBP1 LYVE1 SELENON CCBE1 CD163 AARD ARRB1 CD84 HMGCL SEMA3D TPBG DCAF10 GPX7 QSOX1 COL6A6 PTPRJ GLI3 NDRG1 C5AR1 CYBRD1 ARSB GPM6A PID1 ITM2C IER3 EPHB2 HOXC4 FAM3C TXNDC5 ANKS6 PTPRC TENM3 MTSS2 IL10RA SMIM26 DCN MMP2 CALCRL PTGS1 REEP1 CMKLR1 NRIP1 ADGRG2 ACKR3 ASPNAT IL18R1 ARID3B TMEM35A TNC RAI14 FCN2 EMILIN1 SLC18A1 SEC16B MYCN JAK3 PRICKLE1 FAIM2 MCRIP2 P3H4 B4GALNT1 RGS18 GAS7 FGD2 SELENOM ADAMTS1 MAGED1 COMP LRRC75A MX1 SGCE N4BP2 MPEG1 EPHB3 C1QB TTYH3 COL1A2 P4HA3 LARP6 PDCD1LG2 MAP1A PRRT1 MARVELD1 KLHL31 GASK1A TNFRSF12A CBLN2 CDO1 KCNK5 AFF2 CFP LPIN2 SERPINF1 CSRNP2 MYBL1 EFEMP2 LEPR ABL1 HOXC10 TMEM53 CCN2 NAT14 SLC7A2 FLT4 INSIG1 RIN2 C1QTNF2 CRACD ABCD2 GNMT KCNJ3 PIM1 CREB3L1 ACER3 COL14A1 TIMD4 PDGFD RTRAF PLXNC1 APBA1 VSIG4 PHACTR1 LRRK2 NTN4 PLAUR MORC4 AMPH GAMT KLF5 PTGIR GPC4 CPQ RELL1 LRRC17 RO60 AMPD3 HGF IL17D CDR2L TIMP1 ADAMTSL4 MFGE8 PPRC1 PIK3CG STXBP6 BMAL1 MOCOS LNPEP TG PREX2 PTPN6 TGFBR3 TCEA3 AGAP1 SEC24D CMKLR2 LRP4 HSD11B1 PKNOX2 BGN EEIG2 BEX3 DDR1 DAO S1PR2 CSRP2 IFI30 DKK3 CALHM2 GEM RFLNB PAPSS2 DAPK1 PCK2 MAOB SNX9 MILR1 IRX1 RRBP1 PTPRO MICAL2 SLC5A3 RASSF2 TGFB3 PRR7 FMC1 ANTXR1 PDE7A SYNPO LTBP3 IL33R NEDD9 ARL4C ZNF853 SPTBN4 RC3H1 FSTL1 ZFHX3 DPY30 VIPR2 ZNF385A ZFHX2 HOOK3 NGEF NUP210 FZD2 SUSD3 PRKN CAMK1D CEP85L CRYAB ADAMTSL2 GOLGA4 CRY1 PANK3 BDP1 TENM1 FIBIN CD9 LRRC25 RGS10 SCN3A SMIM19 HPSE COL28A1 OTULINL ALOX5 MED13 OLFM1 DGKH C1orf210 PREX1 SEMA3C NIN IKBKE MMP17 MAP3K2 ATP1A4 ZNF521 STAB1 BOC KMO NANOS1 PBX1 TUBB6 ITGA9 MATN4 SLC7A11 LTBP1 PEG10 ODAD2 TNFAIP3 MFAP4 LHFPL2 DMRT2 HIVEP2 MYO1F NFATC4 IGFBP2 FAM171B HOXA5 ZNF827 CLIP2 SAMD11 EPHA3 PYCR1 KCNS3 ZBTB24 PLA2R1 BMERB1 SMOC2 CNN3 GRK5 CPXM2 ITPR2 MKX DCHS1 EZR SLC24A2 CHD5 FBN2 CYTH4 LMO7 FN3K ACKR5 CKAP4 RAB3IL1 NUFIP2 AXL SLC37A2 SLC45A4 LDHB CELSR1 RAP1GAP2 MEIS3 LGR5 CRYBG3 FN1 PTK7 NLRP3 LRRC49 LRRTM4 NRN1 TRHDE ACVR1 PI15 ADGRA2 NEU3 MAPK10 SLC17A9 EPHB1 TRHR GZMA CD44 SLC46A2 TMEM156 CHAF1B PRSS23 CBLN3 COL16A1 LIFR CLDN4 NAV2 GIMAP8 RIMS1 FST OGN KDELR3 MARCKS MRC1 PTGR1 RECK CD274 LRCH2 TMEM25 HDC ERRFI1 LOXL1 SLC11A2 ENPP6 ANO3 MICAL1 FER PKD2 TLR2 JDP2 CD109 TRAPPC5 WAS MANEA CCND1 CD22 CYBB SEMA4D TNFSF9 SPON2 GPX3 MTSS1 TF SERPING1 IRF4 PON3 CEBPA CCDC85B PLA2G4A PPARG TNMD CCN4 ELAPOR2 SLC7A8 CSF2RB CHD9 MXRA8 COL21A1 SLC22A23 MMRN1 VASN SHTN1 SCN3B CNKSR2 FADS2 CYP26B1 MGP PURB ORC1 KRT80 MAMDC2 IDI1 ARMCX2 UST CILP ENTREP1 SLC6A4 WEE1 VAV3 CREBRF DMXL1 ITGBL1 ZDHHC14 LCP2 LYST MRC2 COL2A1 HYAL1 GMIP SCAI FGB ARFGEF3 DIRAS3 MEST SCN2B POSTN JPH4 ATR CXCR4 BEND6 RASL11B LCP1 CERCAM STX3 COLEC12 ADARB1 VPS13A CFAP99 DNM1 MAPK8IP1 TMEM45A MTUS2 SLC22A17 LHFPL6 GLT8D2 RAI2 AGL PALD1 TLE1 SEMA5B GLCCI1 PLAU SLC15A3 OLR1 LYN MTFR2 POMGNT2 B3GNT9 ZNF518A UQCC5 BMP2 C1QA SDS HOXC8 CSF3R SORCS2 IL10 RGCC KCNMA1 MPPED1 VEGFD FERMT3 HIPK3 DPYSL3 ADGRD1 RASSF5 STMN2 SERTAD4 HOXB6 SLC16A12 E2F1 LOXL3 HOMER1 SLC7A1 SIRPB2 WNT5B GABRE PTPRE SLC25A33 ATP2B2 NREP MSR1 FRMD4B VGLL3 SCIMP LRRK1 LGALS3 FZD8 SLC2A13 RNF152 CYB5A CHSY1 PAMR1 MME CCDC18 RDH5 ALB TMEM141 THBS4 PTGFRN KIRREL1 OSR2 CTHRC1 MBOAT2 TTC36 DDI2 PRKAA2 RESF1 SDC3 HCLS1 GNB3 CHPF INHBA LPP EVL C4BPA BIRC6 SAMD4A SYNC MEGF6 DOCK2 NUDT2 TSPO LOXL4 COL12A1 PHACTR3 PER2 EEIG1 P3H3 HAPLN4 NCF4 IL27RA TSPOAP1 CCL21 CDH11 DLG4 CASP1 DPF1 THRSP FGF16 EBF4 SLC38A5 ADCY7 IGSF3 TSPYL5 ADAMTS17 CACNB3 EGFL6 PARD6G NYAP1 RANBP3L DOC2B CD53 GRIP1 AFAP1 DAAM2 CHRD C3 SYT9 GLIS2 RCAN3 SNX29 ZNF496 KERA ISM1 C1QC VCAN NFIX FGL2 ADAM8 FHOD3 S100A4 SPSB1 HYCC2 PRR11 NEFL RNF217 IL16 INPP5D BMP5 NCF2 CDON HOXA10 SCG3 TMEM238 RNF157 ASAP3 RHOJ INHBB KLF15 BANK1 COL11A2 KIAA1614 AGT CCDC80 LRFN5 PMEPA1 MTMR7 CDKN1C PRKCD BTK NIBAN1 LSMEM2 S100A6 PHF19 LTBP2 CALML4 TGFBI BRSK1 TMEM47 FEZ1 PDZRN4 PCSK6 ITGA1 PLEKHA4 EDIL3 HOXC5 THNSL2 ANGPTL1 NCEH1 SLC29A1 MVD PLAGL2 FCER1A TMEM184B GUSB CLCA2 CASS4 CCDC186 CDH23 INPP4A CDCA7L FNDC1 ALOX15 DAB2 ITGAM SLC43A3 GSDME ITGA4 KCNK13 HEPACAM2 SRGAP3 SIGLEC1 SEPTIN6 EFS TGIF2 PYGB CGNL1 MDGA1 CD38 SEMA3A LPAR1 CDR2 MESP1 RUNX1 IGSF10 GAS6 GRIA3 ANKRD35 CPZ F13A1 FRMD6 METTL27 CDHR1 DCLK1 KCNAB2 ELF4 SAMSN1 KCNK12 CHPF2 BLTP1 CCR2 ABTB2 SLFN11 FOXP4 KBTBD3 REM1 SULT1A3 VAV1 TNFRSF13C KCNMB4 FKBP10 KIAA1755 WNK2 H2BC5 KLHL32 CFAP69 XRN1 PLP1 DHRS13 IQGAP3 RCAN2 CERK CEP290 CSDC2 CYBA NEO1 NT5E ANGPTL2 SCX MPZL2 FBLN5 DCLRE1C RCAN1 DYNC2H1 APH1B DBNDD2 PM20D2 PLPP1 NFATC2 SGPP2 HTRA1 PTAR1 MFAP2 TBX18 SFRP4 ZBTB47 GNAZ AUTS2 ZNF469 DAPP1 VASH1 SEMA3B ADAM28 ADAMTS2 SLITRK2 JAG2 KCNK6 ADIRF EMILIN3 FCGR1A RARG MAP3K8 RIMBP2 CHSY3 ZIC1 RET GARNL3 EPDR1 PAK1 CDH9 FMOD MFRP RUNX2 ADAM19 NABP1 GPR34 MTHFD2 LOX KAZALD1 RFX2 MIB1 TUSC3 AK5 ADAMTSL1 PANX1 MASTL MRPL57 MAGEL2 RTN4RL2 WNT11 ARMH4 FHL2 CLVS1 UNC5C WASF3 FAR2 ABI3BP SLCO2B1 GADD45B KCNE4 MYOC LAIR1 VPS13C ABCC8 RUNDC3B TLE2 HDAC4 SLAIN1 SEMA3E PHETA2 SPARC PGP PTGIS TIPE3 CCDC8 SYNE2 MSC LIMK1 FMNL2 GLI2 KCNK1 PTPRZ1 DENND2B SSC5D FRMPD4 TAGAP PHC3 MSRB1 SMAD9 CD40 COL8A1 DKK2 SEMA4A CPE PHIP MN1 MYO9A PLCE1 CD68 TMEM154 ZBTB41 COL1A1 POLE FAM199X PCSK1N ANGPTL5 UBASH3B RAB31 GALNT5 ADORA3 GDAP1 FADS1 EDA TC2N KIF1A PIK3CD BMP7 PIEZO2 LAPTM5 PCDHAC2 PRSS12 AEBP1 BACH2 TBX1 FZD7 LVRN FMNL1 BICC1 PLXNA4 UQCR10 ARHGAP30 MMP23B HS3ST6 ZBTB7C ARID5A USP2 ACAN DOCK5 NR4A2 XYLT1 LMBRD2 A2M TNFAIP2 VDR C1orf21 COL8A2 APBB1IP PAPPA2 ALDH1L1 ODAD4 CHPT1 OLFML2B NDUFAF8 RNF128 DUSP8 TUB PLAGL1 MYADM AKR1C2 CTSO PLXNA3 SLC22A16 COL11A1 SLC9A7 BMAL2 FAM180B ATP8B2 RGS14 FPGT UHMK1 ADAMTS3 PODNL1 ARHGAP6 FKBP7 ACVR1C PIK3C2A RGS2 NFATC1 BLNK WNT9A PHLDB1 CAPN6 ASF1B LIMA1 AP1S3 SPOCK1 GPR153 ALCAM BIN2 TENT5A PLXDC1 C1QTNF7 RAVER2 PKD1 ADGRB2 DTX4 CRABP2 DNTT CACNA1G GIMAP4 SLC26A7 SDK1 CRISPLD1 GJC2 CD79A COL6A1 ETV4 CCDC3 SYNPR STC1 SAMD12 GPR173 OBSL1 BMPR1B TSKU C1QTNF6 TRIM14 L1CAM PRRG3 FJX1 FGF18 RASGRP4 BST1 ADAMTSL3 WFIKKN2 VOPP1 SRPX2 TAOK1 USP45 MYOF SLC25A36 FAM180A ODC1 PROX1 RELN

Column: 41598_2020_62320_MOESM13_ESM.xlsx-Hoja1-Unnamed_2
Caption: Supplementary information13
Genes (1205): MOCOS LEPR EFEMP2 MTFR2 EDA SLIT2 ZNF518A PIM1 PHETA2 C16orf54 SLC7A1 RESF1 COL2A1 ACKR3 FAM180B GAMT CD72 GPC4 DAPP1 IQGAP3 MAMDC2 ANTXR1 NFATC1 HOXC5 IL18R1 BGN ISM1 ZNF710 OGN ANGPTL2 ZNF385A CARD18 BIN2 DNTT KLHL31 S100A6 ALOX15 PEG10 RTRAF SLC22A23 PRR7 COL8A1 SGCE PREX1 POSTN GAL3ST4 VCAN CYBB DDR1 GADD45B PLPP1 ADAMTS17 PLEKHG5 CNKSR2 DLG4 RFX2 FCGR2C PTPRC ENTREP1 CD22 NEFL CD79A NUP210 VDR CTF1 RNF152 CD84 SYNJ2 GRIA3 MTSS2 FAM171B LRRK2 GIMAP8 COL1A2 FGD2 ANGPTL1 MTUS2 JAK3 KIAA1755 SLC17A9 SLC7A2 DPF1 PRKAA2 NDUFAF8 ITGAM MFAP4 BEND6 CBLN3 ARMH4 PARD6G SLC37A2 MAGED4 HIVEP2 PTGIS NANOS1 NCAM1 OTOR BMP7 MTMR11 PAPPA2 FHOD3 DOCK5 FN1 PTGS1 ARMCX2 PERP ATP10A ENPP6 HDAC4 SLC26A2 CCN2 PCSK1N KCNK5 CDHR1 DDI2 CHST6 ETV7 CHSY1 FCER1G MRPL57 CDH18 IGSF3 A2M SLC25A34 KRT80 MYADM CYP4F2 CCDC80 DPYSL3 GLI3 GDAP1 ANKS6 OSR2 CTHRC1 TXNDC5 MDGA1 PURB CCDC8 CSF2RA ADAM28 CREB3L1 CRISPLD2 COL6A1 UNC5C TBX18 ITGA4 DYNC2H1 FBN2 RRBP1 RNF128 TMEM37 RAP1GAP2 B3GNT9 ITGA9 UQCR11 CRACD FGL2 MESP1 ASPN CACNA1G SPSB1 CD40 CSRP2 PKD1 KCNE4 NTN3 XYLT1 CHPT1 RCAN1 SEC16B NCF4 RFLNB TMEM141 ELN SPNS3 ADIRF CEBPA DTX4 VAV3 QSOX1 CPXM2 SMAD9 TSPOAP1 SLC22A16 TGIF2 NUCB2 ANKRD35 STC2 MKX MICAL2 TC2N MEIS3 STC1 GRK5 ALOX5 PON3 CSF1R BICC1 HSD17B8 DCN FPGT SEMA3E SLC38A5 TMEM98 COL16A1 BMPR1B ARID5A PRRX2 RANBP3L MTHFD2 TMEM47 HOXA10 ECRG4 SLC25A36 RNF43 MYH10 C3 TLE1 PPRC1 PDZRN4 RAB3IL1 COL6A6 EVI2B SASH1 ITPR2 MEST SLA INPP5D FRMPD3 PROX1 RARG PREX2 PTGIR HSD11B1 SLITRK2 SLC26A7 NYAP1 PHC3 MASP1 SPOCK1 ZDHHC14 CCND1 TGFB3 LGR5 EMP3 LTBP2 LRRC49 TSPO RTN4RL2 LILRA2 DOC2B LARP6 IL2RB CD300H ASPNAT TAGAP NABP1 SAMD4A GRB14 GABRE MMP2 PTPRO TRHDE BMP2 MPPED1 KMO RCAN2 ARHGAP30 PLXDC1 LSP1 DPY30 GOLGA4 TMEM119 FHL2 MEGF6 CLEC4M EPDR1 FKBP7 P3H4 HOXC10 FBLN1 SRGAP3 HYCC2 RIN2 ADGRE2 STAB1 P3H3 PTGFRN DKK3 UTRN ITGBL1 STXBP6 N4BP2 CERCAM HDC FER KIAA1671 CNN3 HOXC8 CBLN2 SHTN1 FRMD6 TIMD4 PRKCD FNDC1 SPTBN4 CSDC2 THPO RNF157 NFATC4 FAM53A SAMD12 AEBP1 CXCL13 TTBK2 CD68 LIMK1 C1orf226 ADGRE1 PCDHAC2 TNFRSF12A CALML4 WAS MSC STMN2 AGT GLT8D2 VASH1 TLR7 LRRC17 THBS1 CEP126 GIMAP4 SIRPB2 PALD1 CARD16 SNX29 AHNAK2 ZNF827 E2F1 CXCR4 RGS7 FMNL1 HOMER1 SYT9 HOPX SLC6A4 KIF1A SELENOM TMEM45A CDH9 PYCR1 LIFR FGF16 PTPN6 BLNK MAP3K2 FN3K OLFM2 ANK3 SAMD11 ASF1B VEGFD TLE2 C1QTNF2 SLC5A3 FBRSL1 MRC1 DMRT2 STX3 SLC25A1 MYRF NTN4 SLC43A3 CILP HOXB6 CSRNP2 NEU3 TBX1 MIB1 MT-ND6 ACER3 MS4A6E IL16 TMEM156 MYO1D MSRB1 MYCN ADGRA2 ARRB2 TUSC3 UST CDK14 NEO1 FAR2 TG KIRREL1 KCNJ3 CSF3R PRRG4 HES6 MICB VASN LPAR1 CDR2 RNF217 CALCRL SCAI KLF15 NRN1 UQCC5 FGB THBS4 SCX ARHGAP6 RUNX1 HSPA1B STBD1 SLIT3 TOX F13A1 TNC FMC1 SMOC2 ARRB1 MAGEL2 UHMK1 ADAMTS20 REM1 RASGRP4 NDRG1 CCDC3 PRKCB MAPK10 COL21A1 CHPF TRIM14 NLRP3 CACNA1A GRIP1 HCLS1 INHBB ROR1 ACAT2 BTK CD109 SLC9A7 EVL ANO3 FAM180A SEC24D ZNF496 BOC ADAM33 CRABP1 PLA2G4A MARCKS GAS7 CHD5 WNT9A PLXNA4 CAMK1D ATP2B2 GPX3 SERTAD4 CCBE1 TUB ALB TRHR RNF144B CD9 CCDC18 TLR2 DLGAP1 AUTS2 PROSER2 USP2 SRPX2 IL10RA TNMD AGAP1 PRICKLE1 UQCRQ TNFSF9 SEMA3C IGFBP2 BST1 PAMR1 SLC29A1 CDR2L PHIP GRHL3 NUDT2 SLC18A1 GALNT10 THBS3 ADAMTSL1 NR4A2 RND3 CHODL APBA1 LRP4 VOPP1 MSR1 LHFPL2 NHLRC2 B4GALNT1 SMIM19 RASSF8 QPCT LNPEP PTAR1 SSC5D AXL GALNT5 MICAL1 POMGNT2 PPARG TBC1D32 SAMSN1 CFAP69 HOXC4 PLP1 STK4 CYTH4 PTN RGS14 NRIP1 PCK2 ADCY7 PDZK1IP1 S1PR2 SOBP RCAN3 TTYH3 GNB3 KLHL32 EPB41L1 GUSB MCU SCN3B TSKU FCRL3 KCNK1 MPZL2 LYST DCXR PIK3CD GLIS2 EEIG1 RCN3 GLI2 ABL1 SLC45A4 SCIMP SDK1 GRIK5 MAPK13 CTSO CD33 LSAMP KDELR3 EPHB1 SEMA5B HOOK3 SNX7 CDH11 L1CAM PRELP CAPN6 FCN2 UBASH3B FZD7 C1QTNF6 PFKFB1 MORC4 COL14A1 TMEM25 USHBP1 PSTPIP1 LYN SHISA2 TENT5A MPC2 RELL1 DENND11 CERK RPL9 VPS13C MAN1C1 ALCAM KIAA1614 SDC1 TAGLN2 SDC3 PTGR1 PLXNA3 ODAD2 CYBA LYVE1 SPON2 MBOAT2 SYNPR NFATC2 BEX3 RAVER2 LTBP1 GPR34 LPP IL10 LOXL4 LAIR1 PODNL1 SLC46A2 DIRAS3 SIGLEC1 FAM227B SLC22A17 GIMAP1 CHN2 VPS13A RET PDGFD SLC7A11 ZNF469 DCLRE1C IKBKE SERPINF1 PDE4B ADGRB2 SLC16A12 ABHD2 CTTNBP2 PCSK9 FCER1A OLR1 NGEF FRMPD1 HEPACAM2 EZR GREM1 MMP17 MCUB TMIGD3 LGALS3 ELAPOR2 CHD9 CAP2 SYNE2 KCNK12 SGPP2 CLDN11 ADAM8 MATN4 GPR173 FAM199X MX1 MN1 CMKLR2 CFAP99 IDI1 ADAMTSL3 ITGA1 MDM4 ADAMTSL2 IL27RA CHAD COL11A1 FLT4 MEIS1 KCNK13 CYB5A PBX1 VGLL3 SFRP4 C1QB CYP26B1 MFAP2 CPZ CEP290 FOXP4 CCL24 ACAN ARSB CASS4 TNFRSF13B IKZF4 ZNF521 SLC8A1 ZFHX2 GLIS3 SERPINE2 CREBRF FBLN7 CD83 SGMS2 C1QA PI15 THNSL2 TENM3 HTRA1 ODAD4 CDH23 HOXA5 PRRT1 TF ADCY2 ATR LRRC75A GEM INSIG1 HYAL1 GRAMD2B GMIP COL11A2 IRX2 EDIL3 AMY2A DOK1 SELENON ANGPTL5 ABCC8 WNK2 PMEPA1 LHFPL6 EGFL6 ZFC3H1 ZBTB24 PLAGL2 INHBA DUSP8 MARVELD1 WASF3 GPSM1 LOX ITM2C MGP INPP4A ROGDI LCP2 GPR153 PTK7 LOXL1 WFIKKN2 ALDH1L1 SCUBE2 C1orf21 LIMA1 TGFBR3 PER2 DAB2 EBF4 AP1S3 CMKLR1 CD44 XRN1 RUNX2 ADGRG2 ARL4C RGS18 FGF9 IRX1 ACVR1C LSMEM2 CACNB3 FMOD SEMA4D CCRL2 FHL3 PAPSS2 LRRTM4 PDE7A APLP1 HIPK3 BANK1 ADAMTS2 CLDN4 PDCD1LG2 CLCF1 RASSF2 MRGPRF NREP HTRA4 KCNS3 C5AR1 TGFBI COMP ZNF185 CDC42BPG GLCCI1 GPX7 OTULINL NIBAN1 LTBP3 PAK1 CCR1 CGNL1 SLC15A3 LAPTM5 TMEM238 THBS2 PKD2 C14orf132 PTPRJ ADAMTS3 TPBG DHRS13 ERRFI1 COL28A1 MMRN1 MCRIP2 TIPE3 PAK3 SPARC SYNC RASL11B DMXL1 FAM110C RAI14 SULF2 NIM1K SNX9 AFF2 CRYBG3 EEIG2 PLA2R1 MXRA8 CHRD SMG1 SLFN11 CCR5 GRIA4 PLAGL1 MED13 CDO1 PKP2 VIPR2 NCF2 TPST1 PTPRZ1 PIK3C2A NAAA TMEM184B MTHFD1L ADGRD1 SDS AGL CILP2 POLE TMEM176A TNFAIP2 FERMT3 KCNK6 AMPH CCL21 PLEKHA4 IER3 FMNL2 EFS COL6A2 PLAUR CRYAB OLFM1 HIVEP3 FUS LMBRD2 IL2RG PTPN3 JAG2 CD163 CCDC186 AFAP1 MAP1A DAPK1 ETV5 COL5A1 ADAMTS19 FIBIN GNAZ FBLN5 PCSK6 FRMD4B ABI3BP PID1 RRM2 UQCR10 CRY1 KBTBD3 SLAIN1 RO60 LOXL3 RAB11FIP5 HGF IL17D TCEA3 HPSE RUNDC3B ETV4 TMEM35A LRFN5 CDCA7L MARCHF1 CHAF1B LMO7 CDKN1C STK26 TUBB6 ATP8B2 DENND2B APBB1IP PALLD ARFGEF3 LRRK1 SLC7A5 SCN2B ELF4 VSIG4 MMP23B NEDD9 DOCK2 SFRP2 GSDME STK17B ADARB1 HS3ST6 CD274 COL8A2 PRR11 LCP1 METTL27 FAIM2 CXCL16 MRC2 CDNF COL12A1 FAM3C PXDC1 MAP3K8 PRSS12 ASAP3 PANK3 TNFAIP6 TNFAIP3 BMP5 PRIMA1 SLCO2B1 FCGR3A THY1 KCNAB2 FGF18 MTSS1 CPQ DGKH PIK3CG WNT11 COL1A1 SCN3A SUSD4 CD300LD HPR MILR1 NR1D1 DAAM2 ITGA11 IGF2BP3 WEE1 COL6A3 CCN4 CSF2RB AK5 PRRG3 DCAF10 DCLK1 MAGED1 MAP2K6 ADAM19 DCHS1 COLGALT2 MAP1B JPH4 SLC7A8 TAOK1 TENM1 SLC24A2 AKNA IGSF10 BDP1 NAT14 BACH2 FADS2 CRABP2 C1QTNF7 RXFP2 ITGB8 EPHB3 SYNPO CRISPLD1 SCG3 ORC1 MASTL HOXA9 PLAU HAPLN4 AARD TNFRSF13C TTC36 PRUNE2 SIRPG HMGCL ZIC1 C1QTNF4 RAB31 RASSF5 NIN RIMS1 MME CACNA1C RGCC FRMPD4 AQP1 EMILIN1 DAO TNXB RELN CXCR1 BMAL1 ANXA8L1 MSX2 USP45 ABCD2 SEPTIN6 DNAAF11 NT5E NCKAP1L RGS2 MYBL1 MTMR7 PTAFR CD53 PGP RIF1 IFI30 LPIN2 BMERB1 COLEC12 RAB27B SMIM26 PLCE1 CYBRD1 JDP2 CD38 BIRC6 TRAPPC5 GAS6 FEZ1 CEP85L PKNOX2 KAZALD1 DNM1 MYO1F CKAP4 CALHM2 ZBTB41 TIMP2 ZBTB37 LGALS3BP MANEA PYGB WNT5B ADAMTS18 PHF19 GPM6A MYLK SEMA4A GARNL3 DBNDD2 KCNMB4 EPHB2 KCNMA1 NCEH1 MAOB SLC2A13 FJX1 IRF4 SORCS2 SLC4A3 CCR2 FADS1 C1QC TTC7A CHPF2 LRRC25 NUFIP2 RHOJ ARID3B P4HA3 SLC25A33 RAB23 RIMBP2 MMP16 CDON NFIX FSTL1 ABTB2 GNMT PANX1 PM20D2 CA3 CHSY3 ZBTB7C TMEM53 SEMA3A ODC1 CLCA2 CCDC85B GRIK3 WFDC1 KERA PIK3AP1 NGFR RC3H1 CLIP2 AMPD3 ACKR5 ZNF853 SLC11A2 PLXNC1 FKBP10 ITGA2 NAV2 OBSL1 MAPK8IP1 MFGE8 ADAMTSL4 RDH5 OLFML2B DKK2 PRKN RECK PHLDB1 H2BC5 BMAL2 LRCH2 PHACTR1 C1orf210 S100A4 EPHA3 BRSK1 PIEZO2 EMILIN3 RAI2 ADAMTS1 TSPYL5 CPE CGREF1 MYOC CELSR1 THRSP VAV1 ZFHX3 ACVR1 HSPB1 SUSD3 REEP1 FBXL14 FST APOBR CLVS1 PTPRE SEMA3B IL33R TIMP1 TMEM154 TSPYL2 VAV2 FZD8 APH1B KLF5 NACAD PRRX1 PRSS23 ZBTB47 MYOF CBARP RNF112 CFP GASK1A NCF1 RGS10 MFRP MVD GJC2 SERPING1 BLTP1 HCAR3 C6orf132 LVRN PHACTR3 MYO9A RALGDS CCN3 SEMA3D FZD2 ATP1A4 TPSAB1

Column: 41598_2020_62320_MOESM3_ESM.xlsx-Hoja1-LogFC_0_58_FC_1_5_FDR_0_05
Caption: Supplementary information3
Genes (149): ADAM2 SH3GL2 SOD3 ACTA1 TMEM182 MRPS6 EIF4EBP1 CD68 TSPAN4 LSAMP KLHL31 SBSPON XDH PPP1R14A P4HA1 P2RY12 RHCE LEP MRC1 CD53 ACTB MAML3 RNF207 ARHGEF25 CNN1 MYH11 TMTC4 OSBPL7 C1QC DTNA ARHGEF28 GMPR CD163 C1QB NPNT DYNLL1 FKBP10 GRB14 HTRA4 S100A9 NR3C2 EPPK1 HUNK COL13A1 GRB10 F13A1 NUMBL POGLUT2 HSPA4L KCNAB1 MMP9 HSPH1 ADM SRGN ANG VSIG4 TMTC1 THRSP TGIF2 BMP7 LDLR HOXA9 ADAMDEC1 CUL7 DNAJA1 RBM47 CRELD1 FGFR2 SLIT2 FAM117A LRRN4CL C3 SPP1 MPZ C4BPA NEB RBP4 PKNOX1 MSR1 RPS6KL1 THEM6 ACTG2 KCTD21 PPM1J ACSS2 ADAM7 CPE LYZ RDH5 STAR TRIB1 RHOQ AMPH NPC1 S1PR3 KCNMB1 GATM MSMO1 C1QA PI15 SPEF2 SCG5 AMBN ITGB2 COTL1 IGFBP5 ZNF579 ACLY OPA3 CDKL3 FHIP1A PADI2 KRT8 SMOC1 DAPK1 C9 FGR ADAMTS18 MCTP2 TFRC HLCS CD86 ENTPD5 CILP SHMT1 QTRT2 ROGDI HSPA8 CSF1R IRX1 ALDH1A3 HSPA12A DDIT4L PLBD1 SLC25A25 ATP8A2 GCLM AGT HTRA3 AHRR CDKN1A LCP1 STARD4 RHPN2 PGLYRP2 MYH4 ITGB8 TP53INP2 SLC25A33

Column: 41598_2020_62320_MOESM3_ESM.xlsx-Hoja1-Unnamed_2
Caption: Supplementary information3
Genes (159): VSIG4 GATM FAM117A CPE ALDH1A3 SH3GL2 ADAMTS18 ACTG2 CUL7 NPC1 MAML3 LEP PPP1R14A KCTD21 ADAMDEC1 NUMBL MCTP2 COTL1 ANG RHOQ RBM3 SBSPON C9 TMTC1 KCNAB1 TFRC GRB14 ACSS2 ZNF579 COL4A6 P4HA1 CD163 THEM6 IRX1 NEB FGR P2RY12 RNF207 QTRT2 ITGB2 ACLY IGFBP5 ARHGEF25 C1QC MSMO1 CDKL3 MYH11 ATP8A2 TP53INP2 ADAM7 KLHL31 SMOC1 GIMAP4 EPPK1 AMPH MYH4 SCG5 ADM CD68 MSR1 SLC25A33 OPA3 CD1A EIF4EBP1 ITGB8 DTNA HLCS COL13A1 NR3C2 ENTPD5 SPP1 SRGN HSPA8 HUNK TGIF2 SLIT2 C1QB ACTB FHIP1A MRC1 RBM47 KCNMB1 F13A1 TMEM182 ACTA1 NPNT CDKN1A STARD4 LRRN4CL HSPA12A LSAMP HTRA4 DAPK1 TSPAN4 FGFR2 RHCE S1PR3 GUCY2C PGLYRP2 GMPR CNN1 CRELD1 HOXA9 RDH5 RBP4 CILP OSBPL7 GRB10 PPM1J SLC25A25 DDIT4L CSF1R PI15 MRPS6 PRDX1 KRT8 TRIB1 MPZ N4BP2L1 C4BPA PKNOX1 HTRA3 C1QA MMP9 HSPA4L ARHGEF28 LCP1 MYOM2 TMTC4 PRRG1 SHMT1 FKBP10 CD86 GLUL FCGR2A THRSP S100A9 AGT HSPH1 RPS6KL1 AHRR BMP7 SOD3 XDH C3 POGLUT2 LDLR LYZ PADI2 RHPN2 GCLM CRLF2 AMBN DNAJA1 STAR SPEF2 ROGDI HSPA1B CD53

Column: 41598_2020_62320_MOESM12_ESM.xlsx-Hoja1-LogFC_0_58_FC_1_5_FDR_0_05
Caption: Supplementary information12
Genes (8): ATF5 FGF21 CA2 PMM1 ASNS DHRS4 OAT ENTPD5

Column: 41598_2020_62320_MOESM9_ESM.xlsx-Hoja1-LogFC_0_58_FC_1_5_FDR_0_05
Caption: Supplementary information9
Genes (1578): FRMPD4 LMBRD2 MPZL2 NEBL MRC2 PTPRC ALDH4A1 FANCM RIMS1 PMEPA1 PIP4P2 ATRNL1 GNMT C14orf132 MEGF6 ANGPTL5 RASSF2 DAPP1 BGN ITIH1 SNX7 COL6A2 ATP1B2 ALMS1 POMC CIDEA ROBO2 GPR34 VSIG4 PTPN9 KCNK12 PLXDC1 CCDC80 ZNF853 TG SLC46A2 TMEM47 EXO1 PRDX5 IGF2BP3 GPR153 FKBP7 ALDOC GARNL3 FMNL1 ITPR2 PHTF2 COL8A2 FRMD4B CCR1 RBM3 ZFP36L2 FBLN5 PM20D2 DDI2 MAP3K2 PKP2 CCDC85B RASSF5 MCM4 EEIG1 KMT2C MARVELD1 FN3K TPCN1 PLCE1 GRIP2 LRCH2 CLEC11A BCKDHB ADAM19 PAK1 SASH1 SLC11A2 CPQ MEIS1 ETV5 WDPCP PCDHGA8 PODNL1 TMEM223 HSD17B8 NFATC4 CBLN2 NIBAN1 INO80D NUDT16 HTR7 RAB23 EME1 P3H3 DNM1 ITGB8 RRBP1 NIT1 TMEM25 EXOSC6 FKBP9 S100A9 PRKD1 CUEDC1 DENND5B MRPL27 SCARF2 AFF4 KCNK6 UBC CALML4 ZBTB37 ZNF385D XIRP2 TIPE3 EDIL3 SLC8A1 SCAI REEP1 ZBED3 PLAGL1 SCN3B LCP1 ASPHD2 CST6 IL27RA IZUMO4 CADM2 CKM SEMA5B AFF2 CLDN4 DAO NEIL2 MBOAT2 JDP2 MTX3 MYOC LEPR CALHM2 ATP2A1 EEIG2 ARHGEF25 GAS1 THBS4 SHISA2 COL11A1 KERA CAMK1D PCSK9 MNS1 SLC7A5 GPX7 CAPN6 ST8SIA2 KCNQ1 SERPINF1 CDR2L SMIM26 ANTXR1 CGNL1 PLAAT3 MCM6 MICAL2 MYO9A DBP GDAP1 CXCL10 KAZALD1 RIF1 TUB SPTBN4 CLHC1 CMKLR2 PDZRN4 EDA ZNF75D CTF1 TRPS1 EPM2AIP1 RASAL2 GRIA3 AQP9 FOXRED2 ECI1 PTGFR PRKAA2 AFAP1L2 SEMA4A TRAF5 PTK7 UBE2C PTPRO PKD1 SPNS3 SLC22A16 RFX3 FMO3 GSTP1 PRRX2 FLT4 IL18R1 ITGBL1 HDAC4 PRKCD NADK RBP4 NCALD TNFRSF11B AMPD3 PDGFRA SAMD11 CTHRC1 NLRP3 TNFRSF12A CYTH4 MYBL1 VIPR2 SERPINB8 HIPK3 DHRS7B LVRN SLC25A1 STAC MTMR11 TAOK1 IQGAP3 GRB14 SPRED2 FAM81A MCUB DBNDD2 MICALL2 CD1D PHLDB1 AEBP1 GNA14 CCL21 PPIC SURF2 CEP126 LRP6 MME ELFN1 SLC35A3 LUM ADGRL3 FOXP4 MTSS2 MRC1 SLC6A4 TRIM14 PDE7A THBS1 TTC36 SLC45A4 PTPRZ1 TRHDE ABCC11 ERRFI1 LAMC3 GRHL3 TXN GLI2 CRISPLD1 SGPP2 FMOD TMEM160 TMEM182 TSPYL5 ELMO1 SPDL1 ESR1 RECK MIGA1 WNT11 SYNPR PTGFRN MFGE8 NKAIN3 CDT1 RUNX2 STEAP2 HAPLN4 CCDC8 HUNK TNC DGKA ASF1B BTBD8 CCDC3 CKAP2L PTPRG OBSL1 PKD2 TPX2 WASF3 COL16A1 MTARC2 ADIRF SLC5A3 LRRTM4 RIMBP2 RAB31 RGS7BP HSD17B7 DLL3 DPY19L4 CYP1A1 COL28A1 GLIS2 NIPBL NT5E CXCR4 RAB3IL1 MRGPRF NAPRT DUSP10 ENO3 SFRP4 HRCT1 RGL1 VDR ANKS6 FGD4 ARRB2 ROR1 RGS7 KCNK1 NXN ACSF3 CRISPLD2 NTN4 XYLT1 DGAT1 OGN DNAJC19 RANGRF RELN CADM1 INSIG1 SPATA6 OMD PAPSS2 CST3 PLEKHA4 HCN2 PAMR1 BMPR1B INPP4A NTN1 RESF1 QPCT MARCHF1 DOCK2 RO60 RPS6KA1 CHPT1 MEST DKK2 APOE PREX1 DIP2B FLRT3 PDGFD TKT ENTREP1 COL6A6 UQCC5 METTL25 LYST ATP10A ALDH1L1 PTGR1 ZNF710 C1orf21 NCOR2 ADGRA2 BMP5 SH3PXD2B PRELP QSOX1 PLA2G4A SLC26A11 SCIMP CPXM1 PRIMA1 GEM TBX1 DIRAS3 PFKFB1 TNNT3 PERP FERMT3 CACNA1C MTSS1 POSTN CDH11 SORCS2 DPYSL3 MAGEL2 CHPF CYP7A1 NRIP1 TENM4 CALCRL TECR RCAN1 CMTM3 RAB27B PTPRJ HOXC5 UTP20 EPG5 NHS BIRC6 GRAMD2B TMEM238 AUTS2 BICC1 PTX3 TCF19 PAPPA2 CKAP2 EFEMP2 FTL CD109 GRIP1 GRIA4 SLC7A11 FZD2 BIN2 LGALS3 ADAMTS3 RNF217 CCDC18 PIK3CG MS4A2 LMNB1 TENM1 MAOB TGFBI THBS3 ZDHHC5 ZYG11B AIG1 RYR2 PTGIS NREP MYH2 SLC24A2 LYVE1 TRIB2 FN1 C5AR1 ALDH3B1 RABEPK VCAN ALOX15 LIFR CEBPA ADCY2 APLP1 PBK PDGFC SEMA5A PLP1 TMEM61 MGST2 BEX3 SYNPO RELL1 GIMAP8 ASPN CEP350 PPP1R1B ZNF365 SLC2A5 CAMK1G PDE3A TET1 XDH LHFPL2 C1QTNF7 ACVR2B MAPK13 SPG11 FGD2 CDCA5 SELENOI G0S2 GPX1 PREX2 FAT2 MESP1 SLC29A1 COL6A5 P4HTM MSRB1 ARFGEF3 NAV2 ADAM8 KMO MYO1D PXDC1 EMP3 CAMK4 MAGED1 LRRC75A MGLL LHPP PIK3AP1 PAH RORA OSR2 LRRK2 LNPEP CPE CRYBG3 ADAMTSL4 PIK3C2A S100A6 HBEGF TMEM170B IFI30 PRRX1 SEC16B PPM1J INPP4B LARP6 FRMD6 RAB6B UST BACH2 SLC40A1 TNFSF9 VAV2 SELENOM ADAMTS17 GABRE GREM1 LOXL4 MASP1 CD163 ACVR1C EBP RAB7B XKR5 RSF1 CDK14 FAM199X MTHFD2 LYPD6 PRRG3 RBPMS USP45 SEPTIN6 HCK HOXB5 PHYH APBA1 CRACD NFAM1 ABCA13 CLDN11 SEC24D TBX18 KCNB1 FNDC4 OPCML BMP2 ARSB TPST1 PYGM SAMSN1 CERCAM MYH4 SLC7A8 CMKLR1 RCAN3 CHLSN SLC7A1 C1QTNF4 HACD4 ELAPOR2 CHD9 RCN3 PSTPIP1 GON7 P2RX6 SELENON GLT8D2 DAGLA KCNE4 FAM171B H2BC5 PKNOX2 CKAP4 ZNF518A PLAGL2 DDR2 IRX2 C1QTNF6 PLPP1 CFAP46 RAI14 CDCA3 TACR1 CALB2 CD48 ABCC8 LYN FGF2 CR2 SCG3 TSPO CENPN MDN1 NTN3 TGFB3 GNB3 NAALADL1 MISP3 NUP210 EMILIN2 COMP ABTB2 TMEM39A RNF112 C8G STK4 MAPK8IP1 DCAF10 NCF4 ASPNAT BLNK NCAPG TCEAL9 ADAM2 CHAF1B MAP1B KLHL32 CILP2 SLC12A8 THY1 SLC12A5 NHLRC2 DAAM2 PTPRE NDUFB2 DMRT2 SDK1 ZFHX4 ADGRD1 ADAM33 S1PR2 ARFGEF1 CACNA1G JPH4 A2M PROX1 ADGRB2 GAL3ST4 PCYT2 HIVEP3 MSC BBX COL5A1 CLCA2 RANBP3L ACTN3 MILR1 ALB TMEM98 PPRC1 KIFC1 OPLAH SFRP2 TMEM35A RCAN2 LTBP3 RASSF8 CSDC2 HS3ST6 SLCO2B1 RXFP2 ZNF496 CRABP1 TMEM71 SNRNP25 AK5 AKNA UHRF1 FHOD3 S100A12 SCN2B PARD3B TMEM102 MMRN2 TSLIG3C DLG4 RASA3 SDC3 TALDO1 SRPX2 MARCKS CRABP2 IRX1 CREBRF CDHR1 IRAK3 SLITRK2 SYCP2 INPP5D NUFIP2 C3 RNF166 CFAP99 DGKH LCP2 PKHD1L1 MACROD1 NFATC2 C15orf61 PLIN5 FNDC1 C1orf53 IGFALS MYBL2 RNF144B TC2N RARRES1 FBLN7 CILP DMD PRSS12 MTLN TST STK17B BDP1 COL4A5 C1R SLC36A2 LIMK1 FBXL15 CDCA7L WIPF1 TNRC6B ADARB1 BRWD3 KRT80 P4HA1 NUDT2 F2R TNMD HIKESHI KCNMA1 SULT1A3 ST14 PCDHGC4 UQCR10 TF KY GAMT SMG1 SGCE MMRN1 ZFHX2 ODAD4 RGS10 SLIT2 ZNF891 ME3 FADS2 WNT9A SLC4A4 MMP16 SLC15A3 POLE PRRG4 ODAD2 IRF8 LIPG LTBP2 EVI2B FJX1 MYL11 MYBPC2 GAN WNK2 OLR1 MT-ND6 RGS2 DUSP8 E2F8 FHIP1A LSMEM2 STARD8 PLA2R1 ZFP14 ADAP1 TSKU IGFBP5 ADAMTS19 PLAU TNFAIP3 TSPOAP1 MTFR2 MORN2 FSTL1 C1QA GALNT10 GPAT3 EMILIN3 CAND2 CYP1B1 EZR TNFAIP2 MXRA7 MYCL PALLD COL12A1 PIK3CD ADGRG2 SLC7A2 FBP1 PTAFR CCR2 GPR173 DNAH8 INHBA CISD3 BFSP1 CUX1 CYBRD1 FAM180A UBR3 IL10RA CCBE1 ROCK2 CD200R1 WFIKKN2 ARL4C COL14A1 MXRA8 KIRREL1 ROGDI DAB2 FKBP10 NCF1 TNFAIP6 PHF19 SMAD9 CD22 CSF3R CDC6 CPXM2 CD68 COL2A1 ZGRF1 KCNIP1 SLC45A3 MN1 SPON1 SELL DCBLD2 CERK NTM KLF8 CD96 CACNB3 IL16 DDX11 MAN1C1 MSR1 RARG CRYAB CCL14 ARID5A LIN7A ANKRD44 UBN2 REEP6 LTBP1 PLD1 PTN BUB1B B3GNT9 EIF2AK3 PHETA2 GCKR PTPN6 EOMES SPOCK1 SNTB2 SULF2 AIF1 C1QC CDC50B CTTNBP2 PROSER2 PPP1R13L ITM2C PLXNA4 TUBB4A THBS2 COL8A1 ADAR CHSY1 TRHR C6orf132 STXBP6 ADAMTS18 PITPNM3 BOLA1 VAV1 S100A8 MYO1F TNFRSF13B PARD6G VGLL3 NCAPG2 GLI3 LPP CHST12 FBLN1 ARSL FRMPD1 TUBB6 GRK3 POU2F1 SIGLEC1 ARMH4 RNF128 LOX CDH18 CPZ SOBP INHBB F13A1 MAP1A AGT BBS12 STC1 THPO HOXB6 GCAT ITK PCSK1N NFIX HEATR5B P4HA2 HOXA9 UGGT2 DDR1 TMCO1 SIRPB2 CD9 TEAD1 LMO7 STX3 CREB3L1 NAV1 CSF2RB RHBDL2 IL17D NCR1 SLC25A4 PDE4B ALOX5 ZNF185 LYRM7 ANGPTL1 TMEM245 PIM1 FAM3C SCX RASGRF2 SPAG17 DMXL1 CYBB CRY1 C4BPA SGO1 RTRAF PON3 COL1A1 TSPAN10 CCN4 CA3 DKK3 SEMA4D ARID3B PTAR1 HAL CCN1 BMP7 GNAZ EPHB3 ITGA2 PCDHGB6 CERS6 NGFR C1S ROR2 SERPINE1 FST GPC4 ACKR3 DNAH10 SLA ADAMTSL2 TCF7 CHSY3 FGL2 PRXL2B IL33R GJC2 AP1S3 SLC2A4RG TMEM140 SLC17A9 TMEM154 TLR2 P3H4 KCNAB2 CHRD TMEM243 SLC39A4 RASL11B RUNDC3B PTGIR ELK4 NDC80 ADCY7 KCNMB4 STC2 ZBTB41 MLPH LDLRAD4 MYCN SMIM19 SDC1 SORL1 LRRK1 LY9 CYTIP MYOCD MYL1 ADAMTSL3 SLC25A34 HOXA5 VASN FBN2 TNNC2 DCXR MBOAT1 SLC37A2 HOXA10 GLRX5 SLC22A17 GAPDH CINP NEO1 TTC7A CDON TWIST2 CNTN3 PRKDC B4GALNT1 VASH1 PURB SLF2 CHD5 GOLIM4 MICAL1 RNF24 CASS4 DAPK1 ADORA3 LRRN4CL MFAP2 CYB5R1 C1QTNF2 PRDX2 ZNF444 LRFN5 GALNT5 GALNT18 TTYH3 PRDM8 H2AJ RASSF9 SLC16A11 RUNX1 FASN GASK1A ATP1A2 CHCHD4 PLXNA3 CD83 MED13 AIFM3 ADAM28 CSF1R MYOF RET PTPN3 PRSS23 TIMP1 PYGB LPIN2 PAQR4 RNF152 DCHS1 ASAP2 MCM3 TSTD1 TYMS LRRC25 SH2D1A SPSB1 FGF18 CEP85L JAK3 NCKAP1L SOX17 ASXL2 AFAP1 TMEM184B TXNDC5 BTK ANKRD66 SLC2A10 ARHGAP30 AHRR FGF9 CLVS1 OLFM2 RNF157 ATOX1 SGMS2 SLITRK6 ATP8A1 PBX1 TGFBR3 MORC4 PLEKHH1 CYP26B1 WFDC1 AS3MT NFATC1 HELB PRKCB TLE1 FIBIN BNIP3 SNX9 CDC42BPG EVL OLFM1 EBF4 RAB11FIP5 DNAAF11 AMPH PLXNC1 TUSC3 PRDM1 LOXL3 NEB UBL7 LGR5 RDH5 SLC38A5 OSCP1 COL6A3 UNC5C GPNMB CFAP91 NACAD CEMIP PHC3 AP4E1 SLC26A7 HOXC10 NDUFS8 MAGIX GPR27 PEMT ACKR5 LRRC17 GLIS3 MYRF ELF4 GAS6 AXL CCN2 ECHS1 COL1A2 SAMD12 HSD11B1 N4BP2 RASGRP4 ALCAM PANX2 MDGA1 AGTR1 ADAMTS20 NYAP1 LIMA1 SEMA3D GPT2 TTBK2 CTSO CD80 DCLK1 RTN4RL2 ZNF827 CYBA RGMB BLTP1 MMP17 MYLK ATP8B2 GPSM1 PRRT1 MIB1 MGMT USP24 FAM174C OLFML2B MRPS26 CCND1 PID1 ITGB2 TGM3 DPF1 CHAD CDCA8 ADAM12 ANO3 CCDC186 LRBA PCK2 PCSK6 NF1 DCN GNA15 ARMCX2 RGS14 LHFPL6 VEGFD SCML2 CRTAC1 ORC1 COL11A2 ITGA4 ADAMDEC1 CHODL MAMDC2 ACTA1 COL3A1 MGA IKBKE GPAM NIN SYNJ2 MGAM2 P4HA3 ZNF385A PRDM5 PHACTR3 TMEM250 LMNB2 SSC5D HGF ALDH9A1 ETV4 RAI2 ALDH3B2 TNNI2 LRP4 FEZ1 GRIK5 CCND2 MTUS2 ODC1 STK26 HTRA4 GOLGB1 SEMA3B MMP27 ZNF521 MANEA TPBG ARHGAP44 NCAM1 CGREF1 LAMB4 MASTL JAML SLC1A4 SMOC2 TLR7 SOX5 ANLN AMDHD1 ISM1 PGM5 USF3 MAPK10 CCL2 BEND6 PMP22 HHIPL1 PPM1L HAPLN3 ANGPTL2 EMILIN1 CDO1 CDK3 UTRN ZBTB7C ZBTB25 GATD1 EPHX1 SH3BP5 UBASH3B ADRB1 ART4 TIMP2 ANKRD39 FHL3 GMIP SCN3A PCOLCE DOK1 MPPED1 DLGAP5 CASP1 HCLS1 MCU SEMA3C PROS1 SLC9A7 CNN3 GUSB PRICKLE1 TET2 PER2 PYCR1 CCL11 STAB1 HOXC8 PI15 HYAL1 MDM4 EEF1A2 MAB21L3 METTL27 MGP KDELR3 RGS1 GRK5 MTHFD1L SRGAP3 SPRY2 E2F1 GOLGA4 RFLNB FGF16 ASAP3 CAP2 SLC22A23 GCC2 LSAMP ADAMTSL1 LYPLAL1 KIAA1614 PRR11 IER3 KCNA6 NDUFA6 CCDC28A IGFBP2 LDHB APBB1IP FCER1A TLE2 ITGA9 HOMER1 CCDC183 PAK3 NHSL2 MYH7 UQCRQ NTMT2 PPL CD44 IL2RB MALT1 UHMK1 RC3H1 RHOJ SERPING1 RIN2 COLEC12 TRAPPC5 WAS GRID1 ADA VPS13B CD53 ACAN FADS1 FAM53A MCRIP2 ADAMTS2 RFX2 HS3ST1 SLC5A9 KBTBD3 GAS2 ITGA11 HDC TPM4 WNT6 MMP2 GAS7 HEPACAM2 ARHGAP6 WDR82 EPHA3 TMEM141 PLAUR EGFL6 ASTN1 DHRS13 FSTL3 RMI2 GPX3 TBC1D30 GPM6A KLHL41 DMXL2 ZNF112 ZNF771 MFAP4 RND3 TMEM74 FAM180B TENT5A CLSTN1 FAM110C VAT1L SCAND1 CACNA1A OSMR NAT14 SYNC PLEKHG5 DENND2B SRPX JAG2 LPAR6 VOPP1 SLC26A2 HSPB1 CNKSR2 EFS ANKRD35 GYS2 SPON2 BMAL2 SERTAD4 VPS13C CROCC2 ABL2 NAAA LSS OSR1 DTX4 P2RY12 MAPDA NABP1 TMED8 GSDME FAR2 KLF5 IL10 PHIP FOXM1 SEMA3E MKX SLC22A15 GADD45B NRN1 MEIS3 MCM2 CCR5 HOXC4 FZD8 SLX9 SAMD4A KIF20A NUDT14 SHTN1 MSX2 ARHGAP20 TOP2A FRYL ECRG4 HPSE MLXIP S100A4 ELN ADAM7 KMT2A IRAG2 KCNS3 MFRP PHACTR1 DES SCN4A ZNF275 SLC25A33 TBC1D32 OTULINL SDK2 FGB ZIC1 ZNF469 NEGR1 CPEB4 GRIN3B AGL FHL2 FMC1 CEP290 CELSR1 FAIM2 ITSN2 PKIB SOX6 E2F7 ADRA2C POMGNT2 SNCAIP ITGA1 ACVR1 NCEH1 PPP1R35 PEX11G RPS27L C1QB MRPL52 SUSD3 BMERB1 ABI3BP MMP23B TNFRSF13C COLGALT2 MRPL57 SLC25A36 STMN2 CLCF1 SPARC NIM1K ZNF81 TCEA3 CFP ZDHHC14 RAP1GAP2 L2HGDH USP2 IGSF3 FMNL2 LOXL1 FCER1G DCLRE1C SYNE2
